Source: Rummagene, which extracts columns of genes from supplementary tables. Genes are given as human symbols even where the study used another organism, and not in the table's order.

Genes (9): ACAN, AKT1, CDK4, GAPDH, LRP6, MTOR, PCNA, SOX9, WNT1
Column: 13287_2021_2638_MOESM1_ESM.docx-0-Gene
Caption: Total RNA kit (Omega Bio-Tek, USA) and first strand cDNA was synthesized from 2 \documentclass[**1**]  Additional file 1. The sequences of primers used in this study

Paper: PMC8590294
